Paper: PMC11406533
Source: Rummagene, which extracts columns of genes from supplementary tables. Genes are given as human symbols even where the study used another organism, and not in the table's order.

Column: id4c00502_si_001.pdf-0-Page
Genes (11): RPS21, RPS16, RPS26, RPS18, RPS13, RPS25, RPS27, RPS15, RPS20, RPS17, RPS19

Column: id4c00502_si_001.pdf-2-C_O; id4c00502_si_001.pdf-5-C6; id4c00502_si_001.pdf-6-C_O
Genes (5): C6, C2, C5, C4A, C3
